Paper: PMC12757437
Gene lists read by software from the paper's tables and supplementary files (Rummagene). Names were converted to human gene symbols, whatever the organism studied; row order is not kept.

Column: JGH3-10-e70332.nxml-TABLE_1-Gene
Genes (8): JAK2, MST1, GPNMB, TYK2, CDH5, HSPA1A, NOD2, TNXB

Column: JGH3-10-e70332-s001.xlsx-S1-Instrumental_variables_for_pQTL_druggable_genes; JGH3-10-e70332-s001.xlsx-S2-Results_of_MR_analysis_and_sensitivity_analysis_of_pQTL_and_CD
Genes (339): TNFRSF6B, MSMB, BCHE, B4GALT1, ACP5, NID2, CTBS, ACP6, CR1, ALPI, MLN, LILRA2, CNTN2, GLB1, SPINK2, KLRD1, LRRN1, ICAM2, TEK, IL6R, PROK1, VMO1, SLAMF7, IL18R1, SAA4, SMOC2, GGT1, CSF3R, CEACAM5, LILRA6, PLA2G2A, HDGF, BPIFB1, ROR1, FLT4, MASP1, HSD17B14, KEL, PEPD, IL16, C1QTNF9, LILRA3, FCGR3B, KLKB1, RNASE3, ULBP2, LAMB1, MME, OGN, COL24A1, TNXB, CD40, SEMA7A, KIR2DS4, PCSK9, PGLYRP2, CD177, SIGLEC6, SIRPA, VEGFA, CTRC, HRG, FGL1, MST1, PAMR1, VSTM1, CD164L2, UMOD, IL17RA, ECM1, KLK7, SGSH, ICAM4, CLUL1, PNLIPRP2, SMPD1, CTSB, PDGFRB, PRKCQ, FGFR4, GPR37, PI16, GPC1, LTA, CRIPTO, DBH, BST1, FCRL3, VIT, IL7R, SCGB3A1, PKLR, ERBB2, NAAA, SERPINI2, IL34, CRISP2, LEFTY2, SERPINI1, FCRL2, CGREF1, KLK12, GRIK2, CCL25, CSF2RB, ENPP6, GPC5, CPXM2, NCAM1, CRELD2, SLAMF8, CTSH, PZP, CDH5, MPO, TIMP4, APOE, HGFAC, TLR1, MEP1A, CD33, PLA2G15, CRISP3, PRSS53, CFHR5, GLO1, CD300A, RNASE4, GNLY, C7, IL17RB, CRH, TNFRSF10C, FAM20A, KIR2DL3, SERPIND1, KITLG, CLPS, CTSZ, IL12B, DPEP1, COL28A1, LBP, ENPP5, IL1RAP, IL33R, PRR4, CD8A, MEP1B, TOP1, KLK15, SIGLEC5, ITGA2, GSTT2B, PON2, NT5E, SIGLEC10, CEACAM16, LILRB1, LGALS9, TPSAB1, CAT, SERPINA4, ANGPTL1, LY75, CXCL6, NELL1, ARSA, AMY2B, THBS2, LGALS3, VCAN, CYTL1, HPGDS, RNASE10, CD300E, FCAR, LPO, LAIR2, SPINK4, SMPDL3A, SEMA3G, GZMB, F3, SIGLEC8, F11, NOTCH2, OBP2B, BPIFB2, PTPRC, ANG, TCN2, CFHR4, GC, PPIB, SNAP25, LILRB5, CD276, GUSB, CD209, CLEC10A, LECT2, CD109, DPT, AHSG, CTSE, COL2A1, FCN2, EGFLAM, CD6, RELT, CREG1, WFIKKN2, HSPB1, CTSC, HLA-DRA, CD80, GPNMB, FAM3B, HNMT, IL36R, ZP3, ADAM23, ACE, OLFM4, DKKL1, CD70, ISLR2, APOL1, CFB, FCRL6, IGFBPL1, ERP44, BTD, ATRN, CTSF, REG1B, CD300C, CTSS, AMY2A, MATN3, KLK13, TNN, FGFBP2, IL5RA, CPA4, KLK10, INHBC, IL31RA, QPCT, CCL8, CHIT1, PTPRB, PSCA, IL3RA, HSPA1A, TCN1, LILRB2, IFI30, SERPINB8, MGMT, PON1, SERPINA9, KIR3DL1, XCL1, CST1, APOH, NUCB2, ITIH4, CHGB, CRTAC1, MIA, CD300LF, BTN3A2, TFPI, ENPP7, TPSD1, PVR, LILRB4, F10, SPARCL1, CTRB1, MATN2, LAIR1, IFNGR2, IL2RA, FLRT2, MUC2, COCH, LGALS8, F12, TLR3, IFNAR1, LPA, ALPP, EPHA4, HLA-A, PAM, SOD3, FCGR2A, NRP1, LY9, TIE1, ANGPTL7, DPP7, IL10RB, SIGLEC9, F7, CST5, SFTPD, CFHR2, SELPLG, ENTPD6, CCL24, CD200R1, CPQ, GP2, TYRO3, FUCA1, PDCD1LG2, CLEC4C, FCRL5, SERPINA12, KAZALD1, VWC2, LY6D, SIRPB1, CA5A, C1RL, GSR, SDC1, FOLR3, TNFRSF10A, PRTN3, MBL2, REG3G, CD101, PSG1, CLEC4M

Column: JGH3-10-e70332-s001.xlsx-S3-The_result_of_colocalization_analysis
Genes (56): TNXB, KLRD1, PON2, HLA-A, ISLR2, GPNMB, FCGR3B, IL31RA, LY75, HLA-DRA, IGFBPL1, KIR2DS4, TNFRSF6B, PSG1, RNASE3, CLEC4M, ZP3, DBH, ICAM4, MSMB, KLK12, LBP, MIA, HSPA1A, SIGLEC5, CTRC, VMO1, CFHR5, MST1, APOL1, CFB, CD177, LECT2, DPEP1, TNFRSF10C, GPC5, CLUL1, CGREF1, TOP1, CLEC10A, RNASE10, LPA, CD209, OBP2B, ATRN, SERPINI2, CTBS, REG3G, IL18R1, CRIPTO, CDH5, SERPINB8, CYTL1, PLA2G2A, KAZALD1, C7

Column: JGH3-10-e70332-s001.xlsx-S4-Instrumental_variables_for_eQTL_druggable_genes
Genes (25): CLEC10A, LY75, TNFRSF10C, HLA-DRA, ATRN, VMO1, CTRC, SERPINB8, SIGLEC5, APOL1, RNASE3, HLA-A, GPNMB, TNXB, IL18R1, KIR2DS4, FCGR3B, MST1, CD209, DBH, CYTL1, PON2, CD177, ZP3, CTBS

Column: JGH3-10-e70332-s001.xlsx-S5-Results_of_MR_analysis_and_sensitivity_analysis_of_eQTL_and_CD
Genes (26): KIR2DS4, ZP3, DBH, KLRD1, MST1, VMO1, CD177, TNXB, RNASE3, CYTL1, CD209, ATRN, PON2, TNFRSF10C, HLA-DRA, CTBS, SIGLEC5, GPNMB, CLEC10A, CTRC, APOL1, LY75, IL18R1, FCGR3B, HLA-A, SERPINB8
